Paper: PMC6862850
Gene lists read by software from the paper's tables and supplementary files (Rummagene). Names were converted to human gene symbols, whatever the organism studied; row order is not kept.

Column: 12885_2019_6339_MOESM6_ESM.xlsx-Table_S5-Feature
Caption: with strong predictive value but rather 7 genes that nominally affected survival (P-value < 0.0**5**)  Additional file 5: Table S5. Univariate cox proportional hazard analysis for our 100 metastatic genes performed from TCGA data
Genes (76): ABCG2 ADAM23 AMHR2 AMIGO2 ANO4 AQP11 ARX ATRNL1 BARX1 BTNL9 CACNA1H CADPS CASR CDH8 CNTNAP2 COLEC11 CTHRC1 CXCL14 DHRS2 DIRAS3 DLK1 ECEL1 EDN3 EGFL6 EMILIN3 EML5 EPYC ESR2 FHL2 FLRT3 FOXL2 FXYD1 GATA4 GATM GPM6A HLF HS6ST2 IGSF11 ILDR2 JPH4 KLHDC8A MAFA MAG MAL MTUS2 MYOCD NAP1L3 NR1H4 NR5A1 PAX5 PCDH11X PCSK6 PEG3 PLCXD3 PROK1 PRSS35 PWWP3B RUNX2 RYR2 SCN7A SCUBE1 SFRP2 ST3GAL4 STAR STXBP5L TAFA2 TCF21 TMEM215 TNFRSF17 TSPAN8 UBXN8 WFIKKN2 WIPF3 WNT5A ZIM2 ZSWIM5

Column: 12885_2019_6339_MOESM5_ESM.xlsx-Taul1-Upstream_Regulator
Caption: changes in gene expression patterns, we performed the IPA upstream regulator analysis (Additional file **4**)  Additional file 4: Table S4. Upstream regulators identified in our data using Ingenuity Pathway Analysis
Genes (106): AMELX BMP15 BMP2 BMP4 BMP5 BMP6 BMP7 CBX2 CEBPA CLEC11A CREB1 CREBBP CTNNB1 DKK1 DLX1 DLX5 DMRT1 EED EGF EMX2 EN1 EN2 FGF18 FGF8 FGF9 FHL2 FOXA2 FOXC2 FOXE1 FOXF1 FOXF2 FOXL1 GATA4 GATA6 GDF2 GDF3 GLI1 GLI2 GLI3 GMNN H2AX HES1 HEYL HIC1 HMGB2 HOXA1 HOXA2 ISL1 KLF4 KLF6 LBX1 LDB1 LEP LHX9 LMO4 MEF2C MEIS1 MEOX1 MYC MYRF NEUROG3 NKX2-5 NKX3-2 NKX6-1 NOG NOTCH1 NRIP1 OGN OSTF1 PAX2 PAX4 PAX6 PDX1 PITX2 POU3F1 POU5F1 PPARGC1A PRDM5 RYBP SHOX2 SIRT1 SMAD3 SMARCA1 SOX1 SOX11 SOX2 SOX3 SOX5 SOX6 SOX8 SOX9 SP7 SRA1 SRF STAG1 STAT5B TAF3 TBX5 TCF21 TCF4 TP53 TRIM24 USF2 ZFP57 ZIC3 ZNF384

Column: 12885_2019_6339_MOESM2_ESM.xlsx-Taul1-Symbol
Caption: Additional file 1: Table S1. The differentially expressed genes identified in our analysis
Genes (82): ABCG2 ADAM23 AMHR2 AMIGO2 ANGPTL5 ANO4 AQP11 ARX ATRNL1 BARX1 BTNL9 CACNA1H CADPS CASR CDH8 CIDEA CNTNAP2 COLEC11 CTHRC1 CXCL14 DHRS2 DIRAS3 DLK1 ECEL1 EDN3 EFCC1 EGFL6 EMILIN3 EML5 EPYC ESR2 FHL2 FLRT3 FOXL2 FXYD1 GATA4 GATM GPM6A HLF HS6ST2 IGSF11 ILDR2 JPH4 KLHDC8A MAFA MAG MAL MTUS2 MYOCD NAP1L3 NDNF NR1H4 NR5A1 PAX5 PCDH11X PCSK6 PEG3 PLCXD3 PROK1 PRSS35 PWWP3B RUNX2 RYR2 SCN7A SCUBE1 SFRP2 SGCZ ST3GAL4 STAR STXBP5L TAFA2 TCF21 TMEM215 TNFRSF17 TRABD2A TSPAN8 UBXN8 WFIKKN2 WIPF3 WNT5A ZIM2 ZSWIM5
